Source: Rummagene, which extracts columns of genes from supplementary tables. Genes are given as human symbols even where the study used another organism, and not in the table's order.

Genes (562): AAR2, ABCD3, ACAD9, ACTN2, ADGRL2, AFG2A, AFG2B, AFG3L2, AGK, AGPS, AGTRAP, AIMP1, AKAP11, AKAP8, AKAP9, ALDH3A2, ALMS1, AMBRA1, ANGEL1, ANGEL2, ANK3, ANKHD1, APP, ARAF, ARHGEF2, ARMC6, ASPH, ASPM, ATG2B, ATP2A3, ATP5MF, ATP5PD, ATP6V1A, ATP6V1H, ATXN10, AUP1, BAG3, BAG4, BAG5, BBX, BEND3, BOP1, BORA, BRCA2, BYSL, BZW1, C1QTNF4, CACNA2D2, CALML3, CALU, CAMSAP3, CARM1, CATSPER1, CBX4, CCDC47, CCDC8, CCP110, CCPG1, CCT6B, CD2BP2, CDC42EP1, CDC45, CDC73, CDIPT, CEBPZ, CEP170, CEP295, CEP78, CHCHD3, CIAPIN1, CLASP1, CLINT1, CLPB, CLU, CNNM3, COG4, COPE, COPG1, COPRS, COQ8A, CPD, CPS1, CPSF1, CPSF2, CPSF3, CPSF4, CPVL, CRNKL1, CSNK1G3, CSTF1, CSTF2, CSTF3, CTNND1, CUL7, DAP3, DARS2, DCAF7, DCUN1D5, DDX1, DDX10, DDX18, DDX20, DDX23, DDX27, DHCR7, DHRS7B, DHX36, DICER1, DIS3, DKC1, DNAJB12, DNAJB6, DNAJC16, DNAJC3, DNAJC7, DNM1, DOCK7, DPYSL2, DUSP9, EBNA1BP2, ECD, ECE1, ECPAS, EDEM3, EFHD1, EHMT1, EHMT2, EIF2B1, EIF2B2, EIF2B3, EIF2B4, EIF2B5, EIF3D, ELP1, ENY2, ERAL1, ESS2, ESYT2, ETAA1, ETNPPL, EXOC2, EXOSC10, EXOSC9, EXT2, FAF2, FAM120A, FANCD2, FANCI, FAR1, FARP1, FARP2, FASTKD2, FAT4, FBL, FIP1L1, FKBP8, FOXRED1, FOXRED2, FUCA2, FXR1, GADD45GIP1, GALK1, GANAB, GBF1, GGCX, GGT7, GLA, GLT8D1, GNL2, GNL3, GNL3L, GPATCH4, GPC6, GPN1, GPRASP2, GPRC5C, GRB2, GTF3C1, GTF3C5, H1-1, H1-10, HACD3, HADHB, HAUS1, HAUS3, HAUS5, HAUS6, HAUS8, HAX1, HDAC1, HEATR3, HECTD1, HECTD4, HELZ, HIP1R, HJURP, HK1, HLA-A, HLA-B, HLTF, HM13, HNRNPCL1, HNRNPDL, HNRNPUL2, HOOK1, HOOK3, HOXD13, HP1BP3, HPS6, HSD17B4, HSPBP1, IGBP1, INA, INTS1, IPO13, IPO5, IQCB1, IQGAP3, IQSEC1, IRAK1, IRS1, IRS2, ITM2B, JAK1, KEAP1, KIAA1671, KIF5A, KIF7, KIRREL1, KNL1, KPNA1, KPNA3, KPNA5, KPNA6, KRI1, LARP1, LARP1B, LARP4B, LARP7, LAS1L, LDLR, LENG8, LIG3, LMAN1, LONP2, LPCAT2, LSM14B, LUC7L2, LUC7L3, M1AP, MACF1, MAGED1, MAN1A1, MAN2B1, MAP4, MAP7D1, MAP7D3, MAPKAP1, MASTL, MCM3AP, MCM4, MEPCE, MICOS13, MKI67, MLF2, MMAB, MON2, MOV10, MT-CO2, MTERF3, MTFR2, MTHFD1L, MTREX, MVP, MYBPC1, MYCBP, NARS2, NAT10, NAV1, NCAPG2, NCBP1, NCSTN, NDUFS2, NDUFS7, NHP2, NISCH, NKRF, NOA1, NOC3L, NOC4L, NOL9, NOLC1, NOM1, NOP10, NOP2, NOP58, NRP2, NTPCR, NUP107, NUP133, NUP160, NUP188, NUP205, NVL, OBSL1, OGT, OS9, OSBPL5, OTULIN, P4HA1, P4HB, PABPC1L, PABPC4L, PANK4, PASK, PATZ1, PCBP1, PCID2, PDCD11, PDCD6, PDK3, PDXDC1, PDZD2, PEX1, PFAS, PFDN2, PFKFB1, PFKFB2, PFKM, PGRMC1, PHAX, PHF8, PHLDB3, PIK3C2A, PIK3CA, PIK3CB, PIK3CD, PIK3R1, PIK3R2, PIK3R3, PITPNM1, PKP2, PLCH1, PLD1, PLD3, PLEKHH3, PNO1, PNPLA6, POLE, POLR2A, POLR2B, POLRMT, POP1, PPAN, PPP2R1B, PPP6R1, PPP6R3, PPT1, PRKACA, PRKAR1A, PRKAR1B, PRPF39, PRPF40A, PRPF6, PRR14L, PRRC2A, PSD3, PTCD1, PTCD3, PTDSS1, PTPN20, PUM1, PURA, QPCTL, QSER1, QSOX2, QTRT2, RAF1, RAI14, RALY, RANBP1, RANBP6, RARS2, RBFOX1, RBFOX2, RBM15, RBM28, RBMX, RCN1, RFC1, RFC2, RFC3, RFC5, RHBDD2, RICTOR, RINT1, RMP64, RPAP1, RPTOR, RRAGC, RRAS, RRP1, RRP1B, RSL1D1, RTCB, RTRAF, SAAL1, SAC3D1, SACK1H, SAMHD1, SART3, SASH1, SCAMP3, SDF4, SEC16A, SEL1L, SENP3, SEPTIN8, SETD2, SFXN2, SFXN4, SIL1, SIPA1L2, SLC25A1, SLC25A10, SLC25A22, SLC27A4, SLC3A2, SMC1A, SMC3, SMC4, SMPD4, SMTN, SNRNP70, SNRPA, SNRPA1, SNRPB2, SNRPC, SNTB2, SNW1, SON, SORT1, SPICE1, SPTLC1, SPTLC2, SQSTM1, SREK1, SRP14, SRPK1, SRPRA, SRPRB, SRRM1, SRSF1, SRSF11, SRSF3, SSR1, STAU1, STAU2, STIP1, STK3, STK4, STT3A, STUB1, STX18, SUGP2, SUN2, TAB3, TAF6L, TASOR, TBC1D15, TCERG1, TCF25, TCP11L1, TECR, TELO2, TFB2M, TFRC, TGS1, THADA, TIMM23B, TMCO1, TMED10, TMEM263, TMPO, TMX1, TMX3, TNFAIP8, TOMM40, TOP1, TOP2A, TOP2B, TOR1AIP1, TOR1AIP2, TP73, TRAFD1, TRAPPC3, TRAPPC9, TRIM32, TRIM41, TRIM66, TRIM8, TRMT1, TRMT1L, TRNAU1AP, TRO, TRUB2, TSC2, TSLIG3A, TSR1, TTC13, TTC27, TTC3, TTI1, TUBGCP5, U2AF1, UBAC2, UBE3C, UBR5, UBTD1, ULBP2, UNC13A, UNC13B, UPF1, UQCRC2, USP11, USP15, USP54, VPS52, WARS1, WASHC5, WDHD1, WDR18, WDR33, WDR6, WDR62, WDR75, WIZ, XAB2, XPC, YARS2, YME1L1, YTHDF1, ZBTB24, ZC3H11A, ZC3H18, ZCCHC3, ZCCHC8, ZDBF2, ZFC3H1, ZFR, ZGRF1, ZMPSTE24, ZNF281, ZNF282, ZNF507, ZNF644, ZNF768, ZNF846, ZNG1A, ZSCAN29, ZW10, ZWINT
Column: ncomms13876-s7.xlsx-Supplementary_Data_6-Unnamed_3
Caption: Supplementary Data 6IAV-host protein interactomes

Genes (235): AAR2, ACAD9, AFAP1L2, AFG3L2, AGK, AGTRAP, AIMP1, AKAP8, ALDH1A1, ALDH1A2, ALDH3A2, AMBRA1, ANGEL2, ANK3, ANKHD1, APPL2, ASPM, ATP5ME, ATP5MF, ATXN10, BBX, C1orf35, CARM1, CCDC124, CCDC47, CCP110, CCT6B, CDC42EP1, CDC45, CDC73, CDIPT, CDSN, CEP170, CIT, CLGN, CLINT1, CLU, COL4A2, COPG1, COPRS, COQ5, COQ8A, CTNND1, DCAF7, DDX18, DHX36, DKC1, DNAJB12, DNAJB5, DNAJB6, DNAJC16, DNM1, DUSP9, EBNA1BP2, ECPAS, EEA1, EHMT1, EIF3D, ELAVL2, ERAL1, ERGIC3, ESYT2, FANCD2, FANCI, FAR1, FARP1, FKBP15, FKBP5, FKBP8, FYTTD1, GALK1, GCC1, GFM1, GGCX, GNL3, GPRASP2, H1-1, H1-10, H2AC1, HADHB, HAUS3, HAUS5, HAUS6, HAUS8, HAX1, HJURP, HK1, HLA-A, HLA-B, HNRNPAB, HNRNPCL1, HOOK1, HOOK3, HSD17B4, IGBP1, IGF2R, IMMT, IPO5, IQCB1, IQSEC1, IRAK1, KEAP1, KIAA1671, KIF5A, KNL1, KNSTRN, KPNA5, LARP1B, LAS1L, LSM14B, LUC7L3, MAD2L1, MAGED1, MAP1A, MAP7D1, MAPKAP1, MKI67, MOV10, MRPL58, MT-CO2, MTERF3, MTREX, MYCBP, NCAM1, NCSTN, NDUFA13, NDUFS2, NHP2, NIFK, NOM1, NOP10, NOP2, NOP58, NOTCH2, NUP107, NUP133, NUP160, NUP188, NUP205, OCIAD1, OTULIN, P4HA1, PABPC4L, PAK4, PASK, PDCD6, PDK3, PEX14, PEX5, PFN2, PIK3R2, PKP2, PNPLA6, POP1, PPHLN1, PPP6R1, PRAF2, PRKACA, PRKAR1A, PRR14L, PSD3, QPCTL, QSER1, RBFOX1, RBFOX2, RBM28, RC3H1, RCN1, RFC3, RFC5, RING1, RINT1, RPGRIP1, SACK1H, SAV1, SCAMP3, SCO2, SDF4, SEC16A, SEC61A1, SFXN4, SIPA1L2, SKP1, SLC25A1, SLC25A19, SLC25A22, SLC3A2, SMTN, SNU13, SPAG5, SPTLC1, SQSTM1, SREK1, SSR1, STK3, STT3A, STUB1, TASOR, TCF25, TECR, TELO2, TIMM21, TIMM23B, TMED10, TMEM263, TMPO, TOP1, TPM4, TRIM4, TRIM41, TRIM66, TRO, TRUB2, TTC13, TTC27, TUBB6, TYMS, UBE3C, UBR5, UQCRC2, UTP15, WDR18, WDR5, WDR6, WDR62, WIZ, YME1L1, ZBTB34, ZC3H18, ZCCHC8, ZMPSTE24, ZNF281, ZNF644, ZNG1A, ZRANB1
Column: ncomms13876-s5.xlsx-Supplementary_Data_4-Unnamed_1
Caption: Supplementary Data 4New interactions

Genes (351): AAR2, ACAD9, AFAP1L2, AFG3L2, AGK, AGTRAP, AIMP1, AKAP8, ALDH1A1, ALDH1A2, ALDH3A2, AMBRA1, ANGEL1, ANGEL2, ANK3, ANKHD1, APPL2, ARMC6, ASPM, ATP5ME, ATP5MF, ATP6V1A, ATP6V1H, ATXN10, BAG5, BBX, BTAF1, BZW1, BZW2, C1orf35, CALU, CARM1, CCDC124, CCDC47, CCP110, CCT6B, CDC42EP1, CDC45, CDC73, CDIPT, CDSN, CEP170, CEP78, CHCHD3, CHP1, CIAO2B, CIT, CLGN, CLINT1, CLPB, CLU, COG1, COL4A2, COPG1, COPRS, COQ5, COQ8A, CPVL, CTNND1, DAP3, DCAF7, DDX1, DDX18, DDX20, DHCR7, DHX36, DKC1, DNAJB12, DNAJB4, DNAJB5, DNAJB6, DNAJC16, DNAJC7, DNM1, DNM2, DUSP9, EBNA1BP2, ECPAS, EDEM3, EEA1, EHMT1, EIF2B1, EIF2B2, EIF2B3, EIF2B4, EIF2B5, EIF3D, ELAVL2, ERAL1, ERGIC3, ERLIN2, ESYT2, ETAA1, FAF2, FAM114A2, FAM120A, FANCD2, FANCI, FAR1, FARP1, FBL, FKBP15, FKBP5, FKBP8, FXR1, FYTTD1, GADD45GIP1, GALK1, GCC1, GEMIN5, GFM1, GGCX, GNL3, GPRASP2, GTF3C1, H1-1, H1-10, H2AC1, HACD3, HADHB, HAUS3, HAUS5, HAUS6, HAUS8, HAX1, HEATR3, HECTD1, HJURP, HK1, HLA-A, HLA-B, HNRNPAB, HNRNPCL1, HNRNPDL, HNRNPUL2, HOOK1, HOOK3, HSD17B4, HSPBP1, IGBP1, IGF2R, IMMT, IPO5, IQCB1, IQSEC1, IRAK1, JAK1, KEAP1, KIAA1671, KIF5A, KNL1, KNSTRN, KPNA1, KPNA3, KPNA5, KPNA6, LARP1, LARP1B, LARP7, LAS1L, LSM14B, LUC7L2, LUC7L3, MAD2L1, MAGED1, MAP1A, MAP7D1, MAPKAP1, MEPCE, MKI67, MLF2, MOV10, MRPL58, MT-CO2, MTERF3, MTREX, MVP, MYCBP, NARS2, NCAM1, NCBP1, NCBP2, NCDN, NCSTN, NDUFA13, NDUFS2, NHP2, NIFK, NISCH, NOM1, NOP10, NOP2, NOP58, NOTCH2, NUP107, NUP133, NUP160, NUP188, NUP205, OCIAD1, OTULIN, P4HA1, P4HB, PABPC4L, PAK4, PASK, PCBP1, PDCD6, PDIA4, PDK3, PEX14, PEX19, PEX5, PFN2, PGRMC1, PHAX, PIK3CA, PIK3R1, PIK3R2, PIK3R3, PKP2, PNPLA6, POLR2B, POP1, PPHLN1, PPP6C, PPP6R1, PPP6R3, PRAF2, PRKACA, PRKAR1A, PRR14L, PSD3, PTCD1, PTCD3, PURA, QPCTL, QSER1, RALY, RANBP1, RBFOX1, RBFOX2, RBM28, RBMX, RC3H1, RCN1, RFC3, RFC5, RICTOR, RING1, RINT1, RPGRIP1, RSL1D1, RTCB, SAAL1, SACK1H, SART3, SAV1, SCAMP3, SCO2, SDF4, SEC16A, SEC61A1, SFXN4, SIPA1L2, SKP1, SLC25A1, SLC25A19, SLC25A22, SLC27A4, SLC3A2, SMC4, SMTN, SNRNP70, SNRPA, SNRPA1, SNRPB2, SNU13, SON, SPAG5, SPTLC1, SQSTM1, SREK1, SRP14, SRPRB, SRSF3, SSR1, STAU1, STAU2, STK3, STRN, STRN3, STT3A, STUB1, SUGP2, TASOR, TCF25, TECR, TELO2, TFCP2, TIMM21, TIMM23B, TMCO1, TMED10, TMEM263, TMPO, TMX1, TOP1, TOP2A, TPM4, TRA2A, TRAPPC10, TRAPPC14, TRAPPC3, TRAPPC4, TRAPPC5, TRAPPC9, TRIM32, TRIM4, TRIM41, TRIM66, TRO, TRUB2, TSLIG3A, TTC13, TTC27, TUBB6, TYMS, U2AF1, UBE3C, UBR5, UGGT1, UPF1, UQCRC2, UTP15, WDR18, WDR5, WDR6, WDR62, WIZ, YME1L1, ZBTB34, ZC3H18, ZCCHC3, ZCCHC8, ZMPSTE24, ZNF281, ZNF644, ZNG1A, ZRANB1, ZW10
Column: ncomms13876-s6.xlsx-Supplementary_Data_5-Unnamed_1; ncomms13876-s2.xlsx-Supplementary_Data_1-Unnamed_2
Caption: Supplementary Data 5IAV-modulated interactions

Genes (242): ABCD3, AFG3L2, AGPS, AKAP11, AKAP8, ALDH3A2, ANGEL1, ARMC6, ASPH, ATP6V1A, ATP6V1H, ATXN10, BAG3, BAG4, BAG5, BYSL, BZW1, CALU, CDC42EP1, CDC45, CDC73, CDIPT, CEP170, CEP78, CHCHD3, CLINT1, CLPB, COG4, COQ8A, CPS1, CPSF1, CPSF4, CTNND1, DAP3, DARS2, DCAF7, DCUN1D5, DDX1, DDX20, DHCR7, DHX36, DICER1, DNAJB12, DNAJB4, DNAJB6, DNAJC7, EDEM3, EIF2B1, EIF2B2, EIF2B3, EIF2B4, EIF2B5, EIF3D, ELP1, ENY2, ESS2, ESYT2, ETAA1, FAF2, FAM120A, FANCD2, FANCI, FAR1, FBL, FIP1L1, FKBP8, FUCA2, FXR1, GADD45GIP1, GALK1, GANAB, GBF1, GPRASP2, GTF3C1, H1-1, H1-10, HACD3, HADHB, HAUS6, HAX1, HDAC1, HEATR3, HECTD1, HM13, HNRNPDL, HNRNPUL2, HOOK1, HSPBP1, INTS1, IPO5, IQSEC1, IRAK1, ITM2B, KPNA1, KPNA3, KPNA6, LARP1, LARP4B, LARP7, LAS1L, LENG8, LUC7L2, MAGED1, MAP7D1, MAPKAP1, MEPCE, MLF2, MMAB, MON2, MOV10, MT-CO2, MTHFD1L, MTREX, MVP, NARS2, NAT10, NCBP1, NCBP2, NDUFS2, NISCH, NKRF, NOC4L, NOM1, NOP58, NUP107, NUP133, NUP205, OGT, P4HA1, P4HB, PCBP1, PCID2, PFDN2, PGRMC1, PHAX, PIK3CA, PIK3CB, PIK3R1, PIK3R2, PIK3R3, PLD3, PNO1, POLR2A, POLR2B, PPP2R1B, PPP6C, PPP6R1, PPP6R3, PRKACA, PRKAR1A, PRPF6, PTCD1, PTCD3, PURA, QPCTL, QSOX2, RALY, RANBP1, RANBP6, RARS2, RBMX, RCN1, RFC3, RICTOR, RRP1, RSL1D1, RTCB, RTRAF, SAAL1, SAC3D1, SACK1H, SAMHD1, SART3, SCAMP3, SDF4, SEC16A, SEL1L, SIPA1L2, SLC25A10, SLC25A22, SLC27A4, SLC3A2, SMC3, SMC4, SNRNP70, SNRPA, SNRPA1, SNRPB2, SNRPC, SNW1, SON, SPTLC1, SPTLC2, SQSTM1, SRP14, SRPK1, SRPRB, SRRM1, SRSF1, SRSF3, SSR1, STAU1, STAU2, STIP1, STT3A, STUB1, SUGP2, TBC1D15, TCF25, TELO2, TFB2M, TFCP2, TFRC, THADA, TMCO1, TMPO, TMX1, TMX3, TOP1, TOP2A, TOP2B, TRA2A, TRAPPC10, TRAPPC3, TRAPPC4, TRAPPC5, TRAPPC9, TRIM32, TSLIG3A, TSR1, TTC27, TTI1, U2AF1, UBAC2, UBR5, UPF1, USP11, WDR6, ZCCHC3, ZCCHC8, ZNF281, ZW10
Column: ncomms13876-s9.xlsx-Supplementary_Data_8-Unnamed_1
Caption: Supplementary Data 8Known interactions

Genes (59): AMBRA1, CALCOCO2, CARM1, CDC42EP1, CDC73, CEP170, CLINT1, DDX1, DDX28, DHX58, EIF2AK2, EIF2B3, EIF2B4, FKBP8, GPRASP2, IFIH1, IQSEC1, IRAK1, IRAK2, IRAK3, IRAK4, KNL1, KPNA1, LARP1, MAL, MEPCE, MOV10, MTREX, NCBP1, NLRX1, NOP2, OAS3, OPTN, OTULIN, P4HA1, PHAX, PKP2, POP1, PRKAR1A, PTCD3, RCN1, SARM1, STUB1, TBKBP1, TCF25, TLR4, TLR9, TOLLIP, TRAF1, TRAF2, TRAF3, TRAF4, TRAF5, TRAF6, TRAF7, TRIM41, UPF1, ZBP1, ZMPSTE24
Column: ncomms13876-s10.xlsx-IAV_reporter_screening-Supplementary_Data_9_Functional_screening_of_HCIPs_from_the_core_interactome
Caption: Supplementary Data 9Functional screening of HCIPs from the core interactome

Paper: PMC5309701
